Paper: PMC7086286
Source: Rummagene, which extracts columns of genes from supplementary tables. Genes are given as human symbols even where the study used another organism, and not in the table's order.

Column: etm-19-04-2913.nxml--Gene_name
Caption: reduced, whereas the phosphorylation of nine proteins was induced by Rh2 (Tables II and **III**)  Proteins with phosphorylation increased by Rh2PPP1R12AFERMT2CTNNA1CCDC6LIMCH1GRHPRSTEAP3PPP3CAHS1BP3
Genes (9): CCDC6 CTNNA1 FERMT2 GRHPR HS1BP3 LIMCH1 PPP1R12A PPP3CA STEAP3
